Paper: PMC11904857
Source: Rummagene, which extracts columns of genes from supplementary tables. Genes are given as human symbols even where the study used another organism, and not in the table's order.

Column: CM-82-158-s001.xlsx-Upregulated_DEGs_Venn-Unique_gene_symbol_V2264M_vs_Donor
Genes (216): PAH, PRDX3, CXCL8, PPP2R5C, SETDB2, MICU3, HOPX, FGF7, YAF2, CLIC4, WWP1, MGMT, BPHL, S100A13, ATP6V1E1, CFAP221, COL19A1, GYG1, ZNF98, RPL27, ALB, FGF1, CD59, IFIT1, RPLP2, APOB, WNT9A, TRIM36, NTF4, TSPAN33, ZNF506, PTPN3, SPP1, DTNA, ASPN, STK39, DIRAS3, AFP, RPSA2, GLRX, DYM, VPS50, PRKAA2, C1orf162, RPS19, NAA20, SCHIP1, CHMP4C, SNRPN, OSBPL10, GULP1, SMYD2, CFL2, ZNF91, AMBP, ZFP82, GSTZ1, CYP51A1, ZNF835, CCSER2, TSPAN13, LRRC2, FGB, PXYLP1, ENPP1, S100A2, ROMO1, ZSCAN1, ZNF454, ZNF610, PSD3, CHCHD6, JAK2, ARL11, GUCY1A1, NR3C1, COMMD7, CRIPTO3, GRM1, RPS12, FOLR1, GJD2, NEK7, EPS15, ERV3-1, TMEM256, CPVL, FAU, SYT13, MARCHF1, PKIA, ELP5, SPINK1, COL21A1, RPS20, PFN2, IFTAP, CASP3, UGP2, SAP18, PLPPR4, PIGK, COMMD8, MYL5, FMO4, AHSG, MRPL46, SLC15A2, CYSTM1, DIRAS2, VTN, MDK, PALS1, TM4SF4, STYX, CAV1, RPL18A, IFNGR1, MTURN, KCNQ5, LGALS3, VIL1, HCRTR2, PSKH2, ZNF439, APOA1, RPS26, DDIT3, ITIH2, C9orf72, ZNF728, LIN7A, LYSMD2, RPLP1, CIAO2B, ZNF331, PHPT1, ZDBF2, IRAK3, NINJ2, SMIM43, AGL, TBC1D1, IQCH, CAST, MRPS28, IFRD1, SRP14, MPPED2, GTF2F2, C7, MYRFL, RELL1, PTCHD4, BMP5, MGST3, ESRP1, TTR, RPS29, LYRM1, MAD2L2, DGKH, SUSD4, GSG1, SH3GL3, PPIC, GNG12, ZNF879, ARHGAP29, MYOZ1, RPS13, SNX2, KBTBD3, APOA2, CRB3, ANXA3, DDAH1, TSPAN7, ALCAM, PLAAT1, SERPINA1, ZNF285, CLEC4D, MYL12A, SPIRE2, NXPH2, SNX24, KCNJ8, FSTL5, RNF20, SERPINA5, FYB2, DAB1, NIPAL1, RPS5, HSPB3, CFAP61, LIN37, SCN11A, AMD1, GC, MLLT11, ZNF569, RPS6KA5, RRAS, CAB39L, TNMD, ARL15, CSRP3, LRRN3, LYPD6B, MYOZ2, ZNF441, RPS28, LNPK, RGPD2

Column: CM-82-158-s001.xlsx-Upregulated_DEGs_Venn-Unique_gene_symbol_R1267Q_vs_Donor
Genes (213): CEP15, ABCC6, GDAP1L1, MCUB, FIBIN, TPPP3, CENPE, ASTN1, PLAAT3, RFTN2, KLHDC8A, CRABP2, DEPDC1B, SVBP, SLIT1, HOXB1, CCN3, TMEM132C, MICAL1, SHH, GPATCH4, PLCH1, NUDT17, TMEM132B, CRABP1, FIRRM, OLFM1, ANGPT1, SCN3A, GPR19, CBLN2, NDST3, MMRN1, ZNF90, RND2, CKS2, PIMREG, ALPL, HOXA2, ACTL6B, SALL4, TUBB4A, UNC5C, NRXN1, WNT4, CDCA4, NSG2, MAP2, CLVS2, RND1, FBLN5, GAP43, CCDC181, IFIT3, PTMA, MSC, DCX, ADH1B, RAB39B, TTK, FBLN1, PRUNE2, DLL3, KCNT2, ELN, RGMA, PNMA2, FOXP2, KIF14, REC8, SLC16A9, CENPV, JPT1, EBF2, PI15, STEAP2, TUBB2B, CDH7, RPE65, BORA, HOXB8, DNALI1, LIN28A, GNG4, HAS2, GNG2, IFI6, POU5F1, SLC4A8, LIN28B, CRACD, OTULINL, KCNS3, NFASC, CFAP300, B3GNT5, LPAR6, ZNF595, CDC7, RASSF2, LDB2, KIF5C, SNAP25, DISP3, ZNF138, CAMKV, GBX2, MGAT5B, TBX1, TOX3, BRINP2, ENPP2, RPS27, PPP1R14A, ZNF681, EIF2S3B, SYT11, KCNQ2, ORC1, ADGRV1, NTRK2, HOXA1, PELI2, TRPC6, SYT14, EPSTI1, GRID2, NKAIN1, RIMBP2, AMER2, ONECUT2, MAD2L1, SCN9A, TAF1A, CNIH2, DNAH14, NCOR2, PRTG, MYH11, CDCA7, ZNF124, AOC3, SEMA6A, ZNF560, LRRC55, LRRCC1, IFI16, TMSB15A, CPNE8, NGEF, TAGLN3, VASH2, CDH6, CCDC138, CRYM, SNCG, AURKB, APELA, ART5, CHCHD2, LRRN1, PAK5, EBF3, ECM2, AJAP1, ELAVL2, APC2, MYC, FGFR3, DRAXIN, CCDC163, USP44, CTNNA2, FUT9, LBR, PHYHIPL, NUF2, TAFA5, STMN2, TUNAR, HOXD1, MAPK10, KLF4, PCNX2, ISG15, PAK3, ADCYAP1R1, LAMP5, OMD, IGDCC3, PODXL2, HMMR, SNRPE, RHBDL3, TMEM132D, CD302, GLDC, TTYH1, NCALD, SKAP2, GPR85, OAS3, KIF5A, SLC6A15, CCNB1, TMEM169, LPAR4, DIPK1C, DNAJC12, CALCRL, MAP1LC3C, TESC, PCP4

Column: CM-82-158-s001.xlsx-Upregulated_DEGs_Venn-Intersect_gene_symbol
Genes (18): ZNF676, CD24, KCNIP4, ZNF117, SIRPB1, ZNF257, EPCAM, CRIPTO, S100A3, RGS2, GABRP, ZNF208, ZNF717, ZNF502, HNF1B, ZNF736, ZNF680, SPA17

Column: CM-82-158-s001.xlsx-Downregulated_DEGs_Venn-Unique_gene_symbol_V2264M_vs_Donor
Genes (724): ZNF469, SORCS3, ASPNAT, ADCY5, KIF14, PLAC9, MYBPHL, LTBR, BTN3A3, IQGAP1, SLC16A14, IFI16, CORIN, BOC, HS6ST1, JAG1, ATCAY, UBA7, AMIGO2, WFDC1, LRRN1, CLSTN2, KIF23, GLI3, ACAN, PDE3A, ECM1, OSMR, SPON2, ITGA1, TCAF2, MAGEH1, B4GALNT4, GABRB2, SEZ6, ST6GALNAC3, HMCN1, EGFLAM, GLIPR1, SRRM4, NT5E, LRRC55, BACE2, SEC24D, EFHD1, SCARF2, WDR76, CDC20, CA14, MYD88, RGN, PLPP2, TFAP2A, RAC2, PIANP, SLITRK3, MN1, UBE2C, TMEM163, TAPBPL, FMN2, MAMLD1, ANLN, RGS8, CENPA, HASPIN, PGBD5, BRIP1, LPCAT4, DOCK11, USP51, SULF1, CCDC71L, DRAM1, LOX, MAML3, BIRC5, TBC1D8B, EPHA5, MYH6, HTR4, CALHM2, RRM2, UGT8, DAAM2, IRX1, LDOC1, MAF, CKAP4, UHRF1, CHAF1A, PPM1H, LFNG, NHS, NOXA1, LHX9, NYNRIN, SHC3, DRD1, NTM, SLITRK1, DDX11, AMMECR1, MEST, E2F7, STARD5, FLT1, CDC25C, CDC6, TGFBI, COL3A1, ADCY3, SSC5D, KIF11, LPAR1, SLC7A3, MEIS3, CDCA2, RAB3B, KIF4A, SVEP1, TSHZ3, ASPHD1, COL6A6, FOLH1, POGLUT3, TROAP, PDGFRB, ARSI, CLSPN, CDC42EP5, MXRA8, CKAP2L, MEX3B, FLI1, LOC102723475, LITAF, CCNB2, TRHDE, SLITRK5, ITGA10, NEK2, PLAUR, HOXB9, KIF2C, CACNG6, TMT1A, ZNF367, RSPO3, CACNA1B, PODXL, MTSS1, ID3, ALDH16A1, TMEM87B, IQGAP3, MXRA5, NMRK2, XRCC2, DDR2, COLEC12, LINGO2, POSTN, CD248, APBA1, SPARCL1, FOXO1, CMKLR1, FOXD4, DSC3, HPCAL4, TRO, MYH10, HOXB7, MARCHF4, GDA, C1R, PIF1, TIMELESS, PIEZO2, ABCB4, PCOLCE, CLIC5, HLA-DPB1, SP110, KLF8, SAMD5, ZNF536, DENND2A, SKA3, TWIST2, SSH3, SCG2, CAPN6, CCDC3, ADRB3, SPARC, CALN1, NALF2, CIT, NRK, DERL3, CD4, MXD3, HJURP, ARAP3, ASF1B, ATP1A2, BRINP3, EIF5AL1, KCNJ3, FOXC2, ENC1, PTGER4, GPC3, FZD7, HROB, WNT2, POLA2, PSMB8, TRIP6, IRX6, SMAD9, GALNT14, ENG, CCDC81, PDK4, ABLIM2, BDNF, EXO1, PRR11, LDB2, ZNF311, GBGT1, PTPRE, CDT1, POLQ, SV2C, RGMA, PTX3, RRAD, BMPER, GJA4, RARRES1, LASP1, PEAR1, SLC16A3, PHLDA1, RASD2, SLFN12, TINAGL1, LOXL1, HR, EFEMP1, BCHE, SLITRK4, ERCC6L, ST6GALNAC5, KIFC1, NUMBL, HOXB8, COL9A3, TMEM220, ITGA8, TOP2A, SAMD14, LIMA1, LAMC3, COL8A1, LIMD2, EDIL3, PLPPR3, STMN3, TRIL, TRABD2B, EPHB2, FAM131B, VWDE, MCM5, COL1A1, RRBP1, SEZ6L, IGFBP5, FBLN5, HLX, SP140L, PDGFRA, SLC7A8, ADM2, SEL1L3, HHIP, INPP5D, FHIT, INSYN2B, DGKI, TCEAL7, OLFML1, TRAF5, HOXA1, KIAA1210, ASPG, GABRA2, HOXC8, TSPYL5, ASPHD2, IGSF1, TRIM38, CDK10, KCNE4, FBLN2, CYB561, CENPF, ATP8A2, HSPB2, BNC2, CLMP, COL1A2, CPB1, MARCKS, HES1, C1QTNF1, CHST15, DHRS2, CDH13, HTRA3, CACNG4, FRRS1L, COL11A1, ERAP2, ID4, PSRC1, WDR62, ADAMTS17, HOXB3, PPFIBP2, EPHA4, FBLN1, ASPM, PCDHA11, FAM20C, ERG, THY1, CCNA2, SPOCK2, SOHLH2, KLHL29, BCAT1, TNC, LRRC32, SGSM1, MMP11, SLC6A1, TECRL, HOXB4, PTGIS, AMPD2, SERPINE2, CCBE1, FNDC5, STIL, ATRNL1, TRIM4, CEND1, GBP1, LRRC61, HTR7, DKK2, KCNAB3, PAMR1, LARS2, STAP2, NDC80, ITGA11, KCNQ3, BICDL1, DIRAS1, CPT1C, SHD, MRAP2, RNASEL, IGLON5, C11orf87, IGF1, SGK1, BMP7, ITGB4, ATOH8, DACT1, PRELP, OGN, ZXDA, P3H4, NFIX, ZFR2, GFRA1, RARB, SEZ6L2, SLC18A3, FANCG, SFRP5, GPR173, LRP2, SHISA3, CDKN1C, SPAG5, ENTPD1, DLGAP1, RNF182, PAPPA, SOD3, SHFL, TRIM46, FN1, CDCA5, MCOLN3, FXYD5, IGF2, SFRP2, FKBP10, PCED1B, KIAA1549L, FANCI, GAS1, FBN1, PAPLN, ALDH1A2, TRPC4, MEGF10, SKIC2, SPC24, PDZRN4, TENM2, SLC6A6, RPP25, EMILIN3, POC1A, STK32B, HS3ST3A1, MYBL2, CCNB1, MARVELD1, TMEM119, PCDH10, P3H1, SHROOM4, TRIM5, EML3, KIF20A, CDH4, BST2, ALPK1, HAS2, KCNG1, GNG4, GJA5, PPM1L, KNDC1, THBS2, RBM43, COL4A5, ZNF618, TLE3, TUSC1, RACGAP1, SRPX2, SNAI2, VAT1L, BMP6, ADAM12, IL34, SLC28A3, INCENP, RAB36, SLN, DLK1, FAP, CROCC, JAK3, LGI1, SLC44A5, SPINK5, B3GAT1, FAM111B, TFPI, PRAG1, MYOM2, SAMD11, RAB33A, SIM2, HYI, DRP2, ADD2, EVA1B, SPSB1, ESPNL, ASIC1, SLC22A23, ETS1, STING1, PNPO, NCAPH, ARHGAP22, HOXB2, GAL3ST3, ADM, CSMD3, ALDH18A1, HSD3B7, LRRN2, CDH11, CCDC80, PCDHA4, TMEM204, DCN, IGFBP7, DHFR2, POTEF, CCN4, GREP1, IL6R, RHOXF1, NTRK2, CHST7, SKA1, KIF18B, IFIH1, SOX15, FADS2, CAMK1D, S100A11, ZNF248, ELN, NLRP2, FOXO6, BMP4, RCN3, SERPINB1, ADAMTS3, DLGAP5, TLE1, DNER, SPTBN2, WIPF1, TENM1, TBX3, CDCA8, COL5A2, SHOX2, GLB1L2, JPH4, ACTG2, EDN3, LPL, CYP1B1, PTPRZ1, HOXB5, VGLL3, SPRN, TAGLN2, GTSE1, DTL, SLC27A3, KATNAL2, DCLK1, MBP, ABHD17C, C3orf70, E2F2, CHRNB2, TICRR, RHOU, ATP10A, EPB41L2, CSDC2, SPC25, MOXD1, SAPCD2, TMT1B, ELF4, TK1, GRIN2D, FAR2, IL1R1, LRRC45, KNL1, NEFH, CPA4, SPRR2F, FBLN7, MAP3K12, ARHGAP11A, AFAP1, AURKB, DOC2B, KCNC1, MYH11, INPP1, ADAMTS7, NRP2, INA, ZDHHC14, SULF2, AP1S3, SRRM3, IFITM1, ESPL1, P3H3, PXDN, CPXM1, PNMT, TRANK1, S1PR5, FOXS1, PTPRU, MKI67, BMP2, TLCD3A, ADGRA2, ARAP1, GAREM2, TPX2, CAPG, SASH1, CDC45, TUB, ZNF37A, NOTCH3, SACK1D, MCM10, KCNA5, STAT6, MELK, COL16A1, SH2D3C, PCDHA3, SMOC2, MYOT, TMEM200C, PDIA5, SLITRK2, ISLR, LSAMP, XYLT1, PLK1, FOXM1, H2AJ, TMEM130, CFLAR, PBK, HEYL, RAD51, CFI, PAPSS2, SHCBP1, NTNG1, COX7A1, NGFR, WNT2B, ID1, OPRK1, NLGN4X, FIBIN, MSLN, PLPP3, PTTG1, CGN, CEP55, TNFRSF21, RGS9, SLC2A10, CHST2, TEK, LRRC17, F2R, TBC1D2B, CHD5, EDN1, GREM1, CDC42EP1, ITGA4, BHLHE41, NCAPG, CEMIP, HOXC9, P4HA3, CDKN2B, ACCS, STEAP2, PSD4, NHERF1, GNAO1, RECQL4, NNMT, NFATC4, GFRA2, OSR1, NPAS2, CDK1, MYRF, GDPD5, RBFOX1, PIMREG, PEX6, NEIL3, FAM111A, CNTN3, KCNQ1, GRK5, MSC, FGF9, TRIM22, CDCA3, CACNG7, CACNA1G, BIN1, CRISPLD2, AMOT, PLK3, ALDH1L2, FOXC1, IGSF9, E2F1, MMP14, GDF7

Column: CM-82-158-s001.xlsx-Downregulated_DEGs_Venn-Unique_gene_symbol_R1267Q_vs_Donor
Genes (98): PDPN, CYB5R1, TMTC1, PCDHB15, CASQ2, MMP1, COX6A2, CYP46A1, MPZL3, BSPRY, ADRB1, COBL, CYP2J2, PDZRN3, CKMT2, RPS6KA3, P3H2, ASB11, NNAT, GADD45A, SHANK1, GABRE, FGF1, PPP1R1B, MYL3, KLHL31, ENO3, PRNP, ABCC9, C19orf81, STUM, MSS51, PGR, DLG2, AIFM1, GJD2, CPVL, MYADML2, FBXO40, WT1, EGF, CTSF, CD99L2, ADAM23, TRIM54, AKR1B1, SLC1A3, MANBA, AMHR2, ABCA12, TMEM187, WWTR1, SCN4B, PRKD1, AFAP1L1, LCA5L, RASSF4, MLIP, CDKN1A, TBC1D3, HLA-G, APOOL, FDXR, GPR155, GPAT3, SORCS1, PLA2G4C, KDR, RTL9, BEAN1, SYT7, SYPL2, FABP2, PDLIM1, LAD1, MAOB, SLC7A7, SYTL3, ZFP3, NBPF3, MASP1, KLHL3, STRIP2, RASL10B, LAMA3, SGPP2, CLEC11A, TMEM38A, CD36, CDH8, TRNP1, SH3BGR, RCAN2, CLU, GHRL, HRC, HSPB8, TENT5A

Column: CM-82-158-s001.xlsx-Downregulated_DEGs_Venn-Instersect_gene_symbol
Genes (32): POMZP3, ATP1A1, THBD, ST3GAL1, INSYN1, VSIR, TMEM176B, GLP1R, SCARA3, PCDHGB4, LRRC4B, GRAMD1B, GPRC5A, TMEM255A, SLC27A6, ZP3, BNC1, SPATA20, DPP4, PKHD1L1, TMEM176A, KLF9, PALMD, FAM110C, SLC30A8, PCDHGA10, PTGS1, EPN3, GALNT18, TMEM151A, IGFBP3, F2RL2
